Paper: PMC4192685
Source: Rummagene, which extracts columns of genes from supplementary tables. Genes are given as human symbols even where the study used another organism, and not in the table's order.

Column: metabolites-04-00640.pdf-0-Protein
Genes (21): ACLY, AHNAK, AKR1B1, ALDH18A1, ANKRD20A1, ANXA1, ATP2A2, CAND1, CAST, CFL1, CHCHD3, CISD2, CLTC, CSE1L, CT45A5, CTSZ, DCTPP1, DDX5, DUT, EPRS1, ETHE1
